Paper: PMC12396419 (part 10 of 10)
Gene lists read by software from the paper's tables and supplementary files (Rummagene). Names were converted to human gene symbols, whatever the organism studied; row order is not kept.

Column: mmc3.xlsx-CON8-Gene_names
Genes (598): A2M, ABI3BP, ACO2, ACP1, ACSL1, ACTN1, ACTN4, ACTR2, ACTR3, ADH5, ADIRF, AEBP1, AGT, AHNAK, AHSG, AHSP, AIFM1, AK1, ALAD, ALB, ALDH1A1, ALDH2, ALDH9A1, ALDOA, AMBP, ANK1, ANPEP, ANXA1, ANXA4, ANXA5, ANXA6, AOC3, AP2S1, APCS, APMAP, APOA1, APOA4, APOB, APOC1, APOC3, APOD, APOE, APOH, APRT, ARF4, ARHGAP1, ARHGDIA, ARHGDIB, ARL8B, ARPC1B, ARPC2, ARPC3, ARPC4, ARPC5, ASAH1, ASPN, ATP5F1A, ATP5F1B, ATP5F1D, ATP5PO, ATP6V1A, ATP6V1E1, AZGP1, AZU1, B2M, BANF1, BASP1, BGN, BLVRB, C1QB, C1QC, C1R, C3, C4A, C4B, C4BPA, C5, C6, C7, C8A, C8B, C8G, C9, CA1, CA2, CACNA1A, CALD1, CALML5, CALR, CALU, CANX, CAP1, CAPG, CAPN1, CAPZA1, CAPZA2, CAPZB, CAST, CAT, CAV1, CAV2, CAVIN1, CAVIN3, CBR1, CCT2, CCT3, CCT7, CCT8, CD14, CD163, CD44, CD74, CD9, CDC42, CDH13, CELSR2, CFB, CFD, CFH, CFHR5, CFL1, CILP, CIRBP, CIT, CKAP4, CLEC3B, CLIC1, CLIC4, CLTA, CLTC, CLU, CNDP2, COL12A1, COL14A1, COL15A1, COL18A1, COL1A1, COL1A2, COL28A1, COL3A1, COL4A1, COL4A2, COL5A1, COL5A2, COL5A3, COL6A1, COL6A2, COL6A3, COPB2, CORO1A, CORO1C, COTL1, COX4I1, COX5A, COX5B, CP, CPB2, CRIP2, CS, CSRP1, CSTA, CSTB, CTDSP1, CTSB, CTSD, CTSG, CUTA, CYB5R3, CYCS, CYFIP1, DBI, DBNL, DCN, DCTN2, DDX6, DECR1, DES, DHX9, DLST, DPT, DPYSL2, DPYSL3, DSTN, DYNC1H1, ECM1, EEF1D, EEF1G, EEF2, EFEMP1, EHD1, EHD2, EHD4, EIF4A1, EIF4A3, EIF4H, ELANE, ELP3, EMILIN1, ENO1, EPB41, EPHX1, ERH, ERO1A, ERP29, F13A1, F2, FABP5, FBLN1, FBLN2, FBN1, FERMT3, FGA, FGB, FGG, FHL1, FKBP1A, FLG, FLG2, FLNA, FMOD, FN1, FSCN1, FTH1, FTL, G6PD, GANAB, GAPDH, GC, GCA, GDI2, GLOD4, GLRX, GLTP, GNB1, GNG12, GPI, GPX1, GPX3, GSN, GSTK1, GSTO1, GSTP1, H1-0, H3-7, H4C1, HADHA, HADHB, HBA1, HBB, HBD, HBG2, HCLS1, HDGF, HDLBP, HK1, HLA-A, HLA-B, HLA-DRA, HLA-DRB3, HNRNPA2B1, HNRNPA3, HNRNPAB, HNRNPD, HNRNPK, HNRNPL, HNRNPM, HNRNPR, HNRNPU, HP, HPX, HRNR, HSP90AA1, HSP90AB1, HSP90B1, HSPA5, HSPA8, HSPA9, HSPB1, HSPD1, HSPE1, HSPG2, HTRA1, HTRA3, IARS1, IDH1, IDH2, IFI30, IFIT1, ILF2, IMMT, IQGAP1, ISG15, ITGB1, ITGB2, ITIH1, ITIH2, ITIH3, ITIH4, JCHAIN, KCTD12, KHDRBS1, KNG1, KPNB1, KRT1, KRT10, KRT14, KRT16, KRT17, KRT2, KRT5, KRT6A, KRT6B, KRT6C, KRT79, KRT9, LAMA4, LAMA5, LAMB1, LAMB2, LAMC1, LAMP1, LAMP2, LAP3, LASP1, LBP, LCP1, LDHA, LDHB, LGALS1, LGALS3, LMNA, LMNB1, LPP, LRP1, LTF, LUM, LXN, LYZ, MAPK1, MARCO, MDH2, MFAP4, MGST3, MIF, MMP2, MMP9, MNDA, MPO, MPZ, MSN, MT-ATP6, MT-CO2, MVP, MYH11, MYH14, MYH9, MYL6, MYL9, MYO1C, NACA, NAGK, NAMPT, NAP1L1, NCF2, NCF4, NDUFV2, NID1, NID2, NNMT, NONO, NPEPPS, NPM1, NUCLEOLIN, OGDH, OGN, OLFM4, OLFML3, ORM1, ORM2, OTUB1, P4HB, PAFAH1B2, PAX3, PCOLCE, PDCD6IP, PDIA3, PDIA4, PDIA6, PDLIM1, PDLIM5, PEBP1, PFKL, PFKP, PFN1, PGD, PGK1, PGLYRP2, PGM5, PHB2, PKM, PLEC, PLG, PLIN3, PLTP, PNP, POLR3D, PON1, POSTN, PPBP, PPIA, PPIB, PPP1R3B, PPT1, PRDX1, PRDX2, PRDX3, PRDX4, PRDX5, PRDX6, PRELP, PRG4, PRKCSH, PRKDC, PROS1, PRPH, PSAP, PSMA1, PSMA5, PSMB1, PSMC5, PSMD12, PSMD13, PSME1, QSOX1, RAB14, RAB18, RAB7A, RACK1, RAD23B, RAN, RAP1A, RAP1B, RBP4, RCN1, RCN3, RHOG, RNASE3, RNH1, RPL10A, RPL11, RPL12, RPL15, RPL21, RPL24, RPL27, RPL28, RPL30, RPL31, RPL4, RPL5, RPL7, RPL7A, RPL8, RPLP0, RPLP2, RPN1, RPS14, RPS15A, RPS16, RPS18, RPS19, RPS2, RPS20, RPS23, RPS25, RPS29, RPS3, RPS3A, RPS5, RPS8, RPS9, RPSA, RRBP1, RSU1, RTN4, RTRAF, RTTN, RUVBL1, RYR2, S100A10, S100A11, S100A12, S100A4, S100A6, S100A7, S100A7A, S100A8, S100A9, SAMHD1, SEC11A, SEC22B, SELENBP1, SERPINA1, SERPINA3, SERPINA4, SERPINC1, SERPIND1, SERPINF1, SERPINF2, SERPING1, SERPINH1, SFN, SFPQ, SH3BGRL3, SIGLEC16, SLC12A5, SLC20A2, SLC25A3, SLC2A1, SLC4A1, SNCA, SND1, SNRPD1, SNX2, SNX3, SOD2, SOD3, SPTA1, SPTAN1, SPTB, SPTBN1, SQOR, SRPX, SRSF3, SSBP1, STK24, STOM, SUB1, SYNCRIP, TAGLN, TAGLN2, TARS1, TCP1, TF, TGFBI, THBS1, THY1, TINAGL1, TKT, TLN1, TMED10, TMED9, TMEM43, TMPO, TMSB10, TMSB4X, TNC, TNXB, TPD52L2, TPI1, TPM3, TPM4, TPP1, TPPP3, TPT1, TTN, TTR, TUBB, TUBB3, TUBB6, TXN, TYMP, UBA1, UGDH, UGP2, UGT8, UQCRC1, UQCRC2, USP14, VARS1, VASP, VAT1, VCAN, VCL, VCP, VDAC1, VIM, VPS35, VTN, VWA1, WARS1, WDR1, XRCC5, XRCC6, YWHAB, YWHAE, YWHAZ, ZYX

Column: mmc3.xlsx-CON9-Gene_names
Genes (499): ABLIM1, ACADM, ACADVL, ACAT1, ACO2, ACSL1, ACTA1, ACTN1, ACTN2, ACTN4, ACTR2, ADIRF, ADPRHL1, AGL, AHNAK, AIFM1, AK1, AK3, ALB, ALDH1A1, ALDH2, ALDH9A1, ALDOA, ALOX5AP, AMBP, ANXA1, ANXA3, ANXA5, ANXA6, AOC3, APCS, APEX1, APOA4, APOH, ARG1, ARHGAP1, ARPC1B, ARPC3, ARPC4, ASPRV1, ATP5F1A, ATP5F1B, ATP5F1C, ATP5IF1, ATP5MF, ATP5MK, ATP5PB, ATP5PD, ATP5PF, ATP5PO, AZGP1, B2M, BGN, BLMH, C3, C9, CALD1, CALML5, CALR, CALU, CAMK2D, CANX, CAP1, CAP2, CAPG, CAPN1, CASP14, CASQ2, CAT, CAVIN1, CC2D1B, CCDC112, CCDC42, CCT2, CD34, CD44, CDH2, CDSN, CFL1, CFL2, CHCHD3, CHTOP, CKB, CKM, CKMT2, CLIC1, CLU, CMA1, CNDP2, CNN1, COL14A1, COL15A1, COL18A1, COL1A1, COL1A2, COL3A1, COL4A1, COL4A2, COL6A1, COL6A2, COL6A3, COL8A1, COQ9, CORO1C, COTL1, COX4I1, COX5A, COX5B, COX6B1, CPA3, CPA4, CPB2, CRIP2, CROCC, CRYAB, CS, CSRP1, CSRP3, CSTA, CTNNB1, CTSB, CTSD, CTSG, CTSK, CYB5R3, CYCS, DBI, DCAF11, DCN, DECR1, DES, DLD, DLST, DMBT1, DMD, DMKN, DPYSL2, DPYSL5, DSC1, DSC3, DSG1, DSP, DSTN, DUSP14, ECH1, ECHS1, ECI1, EEF1A2, EEF1B2, EEF1D, EEF1G, EEF2, EFCAB13, EIF4H, EIF5A, ELN, EMILIN1, ENO1, ENO3, EPB41L2, ERH, ESD, ETFA, ETFDH, EZR, FABP3, FABP5, FBLN2, FBN1, FDX1, FGA, FGG, FH, FHL1, FHL2, FLG, FLG2, FLNA, FLNC, FN1, FTH1, FTL, GANAB, GAPDH, GCNT1, GDI1, GDI2, GDPD3, GGCT, GLO1, GLUD1, GNAS, GNB1, GNG12, GOT1, GOT2, GPI, GPNMB, GSN, GSTK1, GSTP1, GYG1, H1-0, H1-10, H1-5, H3-7, H4C1, HADH, HADHA, HADHB, HBA1, HDAC4, HIBADH, HK1, HLA-DRA, HNRNPA0, HNRNPA1, HNRNPA2B1, HNRNPA3, HNRNPD, HNRNPH3, HNRNPK, HNRNPM, HNRNPU, HRC, HRG, HRNR, HSD17B10, HSDL2, HSP90AA1, HSP90AB1, HSP90B1, HSPA5, HSPA8, HSPA9, HSPB1, HSPB6, HSPD1, HSPG2, IDH2, IMMT, IQGAP1, ITIH1, JUP, KCTD12, KIAA0232, KIAA0825, KIF16B, KPLCE, KRT1, KRT10, KRT13, KRT14, KRT15, KRT16, KRT17, KRT19, KRT2, KRT23, KRT4, KRT5, KRT6A, KRT6B, KRT6C, KRT7, KRT76, KRT77, KRT78, KRT80, KRT9, LAMA5, LAMB1, LAMB2, LAMC1, LAP3, LASP1, LCP1, LDB3, LDHA, LDHB, LGALS1, LGALS3, LGALS7, LMNA, LMNB2, LPP, LSP1, LUM, LYZ, MAOB, MAP4, MAPK1, MB, MCAM, MDH1, MDH2, MIF, MMP14, MOCOS, MSN, MT-CO2, MT-CO3, MUSTN1, MVP, MYADM, MYBPC3, MYH11, MYH13, MYH14, MYH6, MYH7, MYH9, MYL10, MYL2, MYL3, MYL4, MYL6, MYL9, MYLK, MYO1C, MYOM1, MYOM2, MYOM3, MYOZ2, NACA, NAGK, NCCRP1, NDUFA13, NDUFA7, NDUFB1, NDUFB3, NDUFB4, NDUFB9, NDUFS1, NDUFS3, NDUFS7, NDUFS8, NDUFV1, NEBL, NES, NIBAN1, NID1, NID2, NIPSNAP2, NNT, NUCKS1, NUCLEOLIN, OGDH, OGN, OXCT1, P4HB, PALLD, PARK7, PCCB, PCMT1, PDHA1, PDHB, PDIA3, PDLIM1, PDLIM3, PDLIM5, PDLIM7, PDZD2, PEBP1, PFN1, PGK1, PGM1, PGRMC2, PHB1, PHB2, PKM, PKP1, PKP2, PLEC, PLG, PLP2, PNP, POF1B, POSTN, PPIA, PPP1CB, PPP1R12B, PRDX1, PRDX2, PRDX3, PRDX6, PRELP, PRKAR1A, PRPH, PSMA5, PSMA6, PSMB1, PSMB5, PSME1, PTMA, RAB7A, RNH1, RPL11, RPL31, RPL7, RPL8, RPLP2, RPS12, RPS13, RPS16, RPS20, RPS25, RPS28, RPS4X, RPS8, RPSA, RRBP1, S100A1, S100A10, S100A11, S100A6, S100A9, SBSN, SDHA, SDHB, SELENBP1, SERBP1, SERPINB12, SFPQ, SLC25A11, SLC25A3, SLC25A4, SLMAP, SMC5, SOD1, SOD2, SORBS1, SORBS2, SPTAN1, SPTBN1, SRL, SRSF3, STOM, SUB1, SUCLG1, SUCLG2, SYNE1, SYNM, SYNPO2L, SYVN1, TADA2B, TAGLN, TAGLN2, TCAP, TF, TGFBI, TGM1, TGM2, TGM3, TGM5, TIMP3, TINAGL1, TKT, TLN1, TMEM109, TMOD1, TMSB4X, TNNC1, TNNI3, TNNT2, TNS1, TPI1, TPM1, TPM2, TPM4, TPP1, TRDN, TTN, TUBA4A, TUBB, TUBB3, TUBB4A, TUBB4B, TUBB6, TUFM, TXN, UBA1, UGP2, UQCRB, UQCRC1, UQCRC2, VCL, VCP, VIM, VTN, WDR1, WNK3, XRCC6, YWHAB, YWHAE, YWHAG, YWHAQ, YWHAZ, ZYX

Column: mmc3.xlsx-Unclear1-Gene_names
Genes (525): A2M, A4GALT, ACP3, ACTA2, ACTG2, ACTN1, ACTN4, ACTR2, ADAM15, ADAMTS1, ADAMTS2, ADAMTS4, ADH5, AEBP1, AGT, AHNAK, AHSG, AIFM3, ALB, ALDH1B1, ALDH2, ALDOA, AMBP, ANG, ANGPTL2, ANKMY1, ANKRD18B, ANPEP, ANTXR1, ANTXR2, ANXA1, ANXA11, ANXA4, ANXA5, ANXA6, APCS, APMAP, APOA1, APOA2, APOA4, APOB, APOC1, APOC3, APOD, APOE, APOF, APOH, APOM, ARG2, ARHGDIA, ARPC3, ARPC4, ASPN, ATP11C, ATP5F1A, ATP5F1B, ATP5MF, B4GALT5, BANF1, BGN, BIRC6, BLVRB, BUB1B, C1QB, C1QC, C1R, C2, C3, C4A, C4BPA, C5, C5orf63, C6, C7, C8A, C8B, C8G, C9, CALD1, CALML3, CANX, CAP1, CAV1, CAVIN1, CAVIN3, CBY2, CCDC80, CCL18, CCN1, CD14, CD44, CDC42, CDH1, CEP128, CFB, CFD, CFH, CFHR1, CFI, CFL1, CHRD, CHRDL1, CHST14, CHST3, CKAP4, CKB, CLEC11A, CLEC3B, CLIC1, CLTC, CLU, CNN1, CNN2, CNN3, CNTLN, COCH, COL12A1, COL14A1, COL15A1, COL16A1, COL18A1, COL1A1, COL1A2, COL3A1, COL4A1, COL4A2, COL5A2, COL6A1, COL6A2, COL6A3, COL8A1, COL8A2, COMP, CP, CPB2, CPQ, CPZ, CRIP2, CRISPLD2, CRLF1, CRTAC1, CRYAB, CSRP1, CTSB, CTSD, CTSF, CXCL12, CYB5R3, DCN, DES, DIPK2A, DNAJC3, DNASE1L3, DPT, DPYSL2, DPYSL3, DUSP4, EBI3, ECM2, EDIL3, EEF2, EFEMP1, EHD2, ELN, EMILIN1, ENTPD1, EPB41L2, ERH, ESYT1, EXT1, F10, F13A1, F2, F7, F9, FABP3, FAM180A, FAM194C, FBLN1, FBLN2, FBLN5, FBLN7, FBN1, FERMT2, FERMT3, FGA, FGB, FGF7, FGG, FHL1, FLNA, FLNC, FLT1, FN1, FRZB, FSCN1, FTL, G3BP2, GAL3ST4, GALNT16, GANAB, GAPDH, GAS6, GASK1B, GDI2, GGT5, GLIPR2, GNG12, GOT2, GPX3, GREM1, GSN, GSTP1, H4C1, HADHA, HBA1, HBB, HBD, HCN2, HDC, HLA-C, HLA-DRA, HMCN1, HNRNPA0, HNRNPA2B1, HNRNPA3, HNRNPK, HNRNPM, HNRNPR, HNRNPU, HPX, HRG, HSP90AB1, HSP90B1, HSPA5, HSPB1, HSPG2, HTRA1, HTRA3, IARS2, IDH2, IDUA, IGFALS, IGFBP2, IGFBP5, IGFBP6, IGFBP7, ILF2, ILK, INCENP, INHBA, IQGAP1, ITGA7, ITGB1, ITIH1, ITIH3, ITIH4, ITIH5, ITM2B, KLKB1, KNG1, KRT1, KRT10, KRT13, KRT17, KRT18, KRT19, KRT4, KRT5, KRT7, KRT8, KRT9, LAMA3, LAMA4, LAMA5, LAMB1, LAMB2, LAMC1, LAMP2, LASP1, LBP, LCN2, LDHB, LECT2, LGALS1, LGALS3, LGI4, LMNA, LMNB2, LMOD1, LOX, LOXHD1, LOXL1, LPP, LRP1, LRRK2, LTBP1, LTBP2, LTBP4, LTF, LUM, LY96, LYZ, MAN1A1, MAOB, MAPK1, MAPRE1, MATN3, MDH2, MFAP4, MFGE8, MFHAS1, MGAT1, MGP, MGST3, MLYCD, MMP1, MMP12, MMP19, MMP28, MPO, MSL1, MSN, MXRA5, MYH11, MYH9, MYL6, MYLK, MYO1C, MYOF, NDNF, NDP, NID1, NID2, NPNT, NTN1, NUP205, OAF, OGN, OLFM4, OLFML1, OLFML3, ORM1, ORM2, OTUB1, PAFAH1B2, PAMR1, PAX3, PCOLCE, PCOLCE2, PCSK5, PCYOX1, PDGFD, PDIA3, PDLIM1, PDLIM3, PDLIM5, PDLIM7, PEA15, PEBP1, PFKM, PFN1, PGK1, PGLYRP2, PGM5, PKD2, PKM, PLA1A, PLD3, PLEC, PLG, PLOD1, PLTP, PLXDC2, PODN, POLR2H, PON1, POSTN, PPIA, PPIB, PPIC, PPIE, PPM1E, PRDX1, PRDX2, PRDX3, PRDX6, PRELP, PRG4, PRKACB, PROC, PROS1, PRSS12, PRSS23, PYGB, QSOX1, R3HDML, RACK1, RAN, RARRES2, RBBP8, RNASE4, RNF2, RPL12, RPL21, RPL31, RPLP2, RPS13, RPS15A, RPS20, RPS28, RPS3, RPS8, RPS9, RPSA, RRAS, RSU1, S100A10, S100A11, S100A13, S100A4, S100A6, S100A8, S100A9, SART3, SECTM1, SEMA3B, SEMA3C, SEMA3D, SERPINA1, SERPINA10, SERPINA3, SERPINA4, SERPINC1, SERPIND1, SERPINE2, SERPINF1, SERPINF2, SERPING1, SETX, SFRP1, SFRP2, SFRP4, SLC25A3, SLC4A1, SLIT2, SLIT3, SLPI, SMOC1, SMOC2, SNRPE, SNX9, SOD2, SOD3, SORBS1, SORBS2, SPARC, SPON1, SPON2, SPP2, SPTAN1, SPTBN1, SQOR, SRPX, SRPX2, ST3GAL1, STAB1, STK24, SULF1, SYNM, TAGLN, TAGLN2, TF, TFPI, TGFB1I1, TGFBI, TGM2, THBS1, TIMP1, TIMP3, TINAGL1, TKFC, TLN1, TLR1, TMEM109, TNC, TNFRSF6B, TNS1, TNXB, TPI1, TPM1, TPM2, TPM3, TPM4, TPP1, TRIM61, TRIM71, TSKU, TTN, TTR, TUBB6, TUFM, TXN, TXNL1, TYW2, UBE4B, VASH1, VCAM1, VCAN, VCL, VIM, VIT, VSIG4, VTN, VWA1, VWF, WDFY1, WDR1, WDR45, WNT16, WNT2B, WNT5A, XRCC6, YWHAE, ZYX

Column: mmc3.xlsx-Unclear2-Gene_names
Genes (327): ACAA2, ACADM, ACADS, ACADVL, ACAT1, ACO2, ACOT9, ACSL1, ACTN1, ACTN2, ADAMTS4, ADPRHL1, AHNAK, AIFM1, AKR1B1, ALAD, ALDH2, ALDOA, AMBP, ANGPTL3, ANXA1, ANXA11, ANXA6, AP2M1, APCS, APOA1, APOA4, APOE, APOO, ARHGAP17, ARL6IP5, ASAH1, ASPN, ATP2A2, ATP5F1A, ATP5F1B, ATP5MG, ATP5PD, BAG3, BGN, C3, C5, C6, C8A, C8B, C9, CA2, CANX, CAP1, CAPN1, CASQ2, CAT, CAV2, CAVIN1, CCDC80, CCT2, CCT8, CD36, CDH13, CDH2, CFHR5, CHRD, CHST14, CILP, CKB, CKM, CKMT2, CLEC3B, CLTC, CLU, COL10A1, COL14A1, COL15A1, COL18A1, COL1A1, COL1A2, COL3A1, COL4A1, COL5A2, COL6A1, COL6A2, COL6A3, COL8A1, COMP, COX4I1, COX5A, COX7A2, CPB2, CPT1B, CRIP2, CRYAB, CS, CSRP3, CTNNA1, CTNNA3, CTSD, CYB5R3, CYC1, DCD, DCN, DES, DLAT, DLD, DMD, DPYSL3, DSP, DUSP3, ECH1, ECHS1, ECI1, EEF1A2, EEF1B2, EHD4, EMILIN1, ENO1, ENO3, EPHX1, ETFA, ETFB, FAM162A, FBLN1, FBLN2, FBN1, FGA, FGB, FGG, FH, FLNC, FMOD, FN1, FREM1, FTH1, FTL, GANAB, GAPDH, GASK1B, GBE1, GDI2, GLO1, GNB1, GOT1, GOT2, GPX3, GSN, GSTP1, GYS1, HADHA, HBA1, HBB, HBD, HIBADH, HK1, HNRNPA2B1, HNRNPD, HNRNPK, HNRNPU, HRC, HSP90AA1, HSP90AB1, HSP90B1, HSPA5, HSPA9, HSPB1, HSPB7, HSPD1, HSPG2, HTRA1, IDH2, IDH3A, IL17D, IMMT, ITIH1, ITIH2, IVD, JUP, KLKB1, KNG1, KRT1, KRT10, KRT2, KRT9, LAMA2, LAMA5, LAMB1, LAMB2, LAMC1, LDB3, LDHA, LMNA, LPL, LTBP1, LTBP2, LUM, MAP3K20, MAP4, MAPRE2, MDH1, MDH2, MECP2, METRNL, MFGE8, MGAT1, MIF, MT-ATP6, MT-CO1, MT-ND2, MVP, MYBPC3, MYH9, MYL2, MYL4, MYOM1, MYOM2, MYOZ2, NDUFA11, NDUFA13, NDUFA8, NDUFB8, NDUFB9, NDUFS1, NDUFS2, NDUFS3, NDUFV1, NEBL, NID1, NID2, NNT, NTN1, OGDH, OGN, OLFML1, P4HB, PCOLCE2, PDHB, PDIA6, PDLIM1, PDLIM3, PDLIM5, PEBP1, PFKL, PFKM, PFKP, PGK1, PGM1, PGRMC1, PKP2, PLEC, PLEKHG5, PLG, PODN, POSTN, PPIB, PPP1R7, PRDX1, PRDX3, PRDX5, PRDX6, PRELP, PRG4, PRSS23, PYGB, PYGM, QSOX1, RPL31, RPSA, S100A1, S100A10, SCO1, SDHA, SDHB, SEMA3B, SERPINA1, SERPINE2, SERPINF2, SFRP1, SGCG, SLC25A11, SLC25A4, SLC4A1, SLMAP, SLPI, SMOC2, SORBS2, SPTAN1, SPTBN1, SRL, SRPX, SRPX2, SUCLA2, SULF1, SYNM, SYNPO, SYPL1, TAGLN, TF, TGFBI, TGM2, TIMP3, TINAGL1, TLN1, TNC, TNNC1, TNNI3, TNNT2, TNS1, TNXB, TOLLIP, TPM1, TPM3, TTN, TTR, TUBB, TUBB6, TUFM, UGP2, UQCRC1, UQCRC2, VCAN, VCL, VDAC1, VDAC2, VIM, VTN, WNT2B, XIRP1, YWHAE, ZBED3
